Paper: PMC3511888
Source: Rummagene, which extracts columns of genes from supplementary tables. Genes are given as human symbols even where the study used another organism, and not in the table's order.

Column: v1.xml-Table_1-Symbol
Genes (38): CCL4, CD46, CD55, CXCL10, CXCL5, CXCL8, EIF2AK2, IFI27, IFI35, IFI44, IFI44L, IFI6, IFIH1, IFIT1, IFIT2, IFIT3, IFIT5, IFITM1, IFITM2, IFITM3, IL18, IL32, IRF1, IRF9, ISG15, ISG20, MT2A, MX1, OAS1, OAS2, OAS3, OASL, PLSCR1, SP100, SP110, STAT1, STAT2, USP18
